Source: Rummagene, which extracts columns of genes from supplementary tables. Genes are given as human symbols even where the study used another organism, and not in the table's order.

Genes (10): BRCA1, CEP44, PTPN13, PTPN14, PTPRC, PTPRG, PTPRZ1, RPL5, SLC45A2, ZBTB21
Column: 41467_2025_56547_MOESM1_ESM.pdf-5-Corresponding_gene

Paper: PMC11787355
